Paper: PMC11732028
Source: Rummagene, which extracts columns of genes from supplementary tables. Genes are given as human symbols even where the study used another organism, and not in the table's order.

Column: frabi-03-1395425.nxml-Table_3-Ligand
Genes (6): C2, C3, C4A, C5, C6, C7
